Paper: PMC11561261
Source: Rummagene, which extracts columns of genes from supplementary tables. Genes are given as human symbols even where the study used another organism, and not in the table's order.

Column: 41598_2024_Article_79067.nxml-Table_3-Function
Genes (7): ATP5PF F10 F3 F5 F7 F8 F9
